Paper: PMC11097398
Source: Rummagene, which extracts columns of genes from supplementary tables. Genes are given as human symbols even where the study used another organism, and not in the table's order.

Column: es4c02015_si_002.pdf-0-S15
Genes (5): RPS16, RPS17, RPS18, RPS19, RPS20

Column: es4c02015_si_002.pdf-1-S22
Genes (7): RPS21, RPS23, RPS24, RPS25, RPS26, RPS27, RPS5
